Paper: PMC10812564
Gene lists read by software from the paper's tables and supplementary files (Rummagene). Names were converted to human gene symbols, whatever the organism studied; row order is not kept.

Column: animals-14-00177.nxml-Table_3-Primer
Genes (6): MUC1 MUC2 NFKB1 TJP1 TLR4 TRAF6
